Paper: PMC6592777 (part 11 of 13)
Gene lists read by software from the paper's tables and supplementary files (Rummagene). Names were converted to human gene symbols, whatever the organism studied; row order is not kept.

Column: NIHMS1525330-supplement-Dataset_5.xlsx-KB02-JQ1_protein_list_Rep1-Symbol
Caption: cells revealed selective degradation of BRD4, but not BRD2 or BRD3 (Fig. 6h and **Supplementary Dataset 5**)
Genes (2206): AAAS, AAGAB, AAMP, AARS1, AARS2, AASDHPPT, ABCD3, ABCE1, ABCF1, ABCF2, ABRACL, ACAA2, ACAD9, ACADM, ACAT1, ACAT2, ACBD3, ACIN1, ACLY, ACO2, ACOT2, ACOT7, ACP1, ACSL3, ACSL4, ACTA1, ACTB, ACTBL2, ACTL6A, ACTN1, ACTN4, ACTR1A, ACTR2, ACTR3, ADAR, ADD1, ADH5, ADI1, ADK, ADNP, ADPGK, ADRM1, ADSL, ADSS2, AFDN, AFF1, AFG2A, AFG2B, AFG3L2, AGK, AGL, AGPS, AHCY, AHCYL1, AHNAK, AHSA1, AHSG, AIF1L, AIFM1, AIMP1, AIMP2, AIP, AK1, AK2, AKAP12, AKAP13, AKR1B1, AKR7A2, ALDH16A1, ALDH18A1, ALDH1B1, ALDH1L2, ALDH2, ALDH7A1, ALDH9A1, ALDOA, ALDOC, ALKBH5, ALYREF, AMOT, AMOTL1, AMPD2, ANAPC7, ANKLE2, ANO8, ANP32A, ANP32B, ANP32E, ANXA11, ANXA2, ANXA5, ANXA6, ANXA7, AP1B1, AP1G1, AP2A1, AP2A2, AP2B1, AP2M1, AP3B1, AP3D1, AP3M1, APEH, APEX1, API5, APMAP, APRT, AQR, ARCN1, ARF1, ARF3, ARF4, ARFGAP1, ARFGAP2, ARHGDIA, ARID1A, ARL1, ARL3, ARL6IP5, ARPC1A, ARPC2, ARPC3, ARPC4, ARPC4-TTLL3, ARPC5, ARPIN-AP3S2, ASB15, ASNS, ASS1, ATAD1, ATAD3A, ATAD3B, ATG9A, ATIC, ATL2, ATOX1, ATP1A1, ATP1B3, ATP2A1, ATP2A2, ATP2A3, ATP2B4, ATP5F1A, ATP5F1B, ATP5F1C, ATP5F1D, ATP5F1E, ATP5IF1, ATP5ME, ATP5MG, ATP5PB, ATP5PD, ATP5PO, ATP6V1A, ATP6V1B2, ATP6V1E1, ATP6V1G1, ATXN10, ATXN2, ATXN2L, AUP1, AURKA, AURKB, B2M, B3GALNT1, BAG2, BAG3, BAG6, BANF1, BAX, BBS12, BCAP31, BCAS2, BCCIP, BCLAF1, BCOR, BEND3, BID, BIRC6, BLMH, BLVRA, BLVRB, BOD1, BOLA2B, BOP1, BRD2, BRD3, BRD4, BRDT, BRIX1, BSG, BTF3, BTF3L4, BUB3, BYSL, BZW1, BZW2, C19orf25, C19orf53, C1QBP, C1orf52, C8orf33, C9orf78, CA2, CA8, CACYBP, CAD, CADM1, CALD1, CALR, CALU, CAMK2D, CAND1, CAND2, CANX, CAP1, CAPN2, CAPNS1, CAPRIN1, CAPZA1, CAPZA2, CAPZB, CARHSP1, CARM1, CARS1, CASC3, CASP2, CAT, CBFB, CBLL1, CBR1, CBS, CBX1, CBX3, CBX5, CC2D1B, CCAR2, CCDC117, CCDC12, CCDC124, CCDC47, CCDC6, CCDC86, CCNA2, CCNK, CCNT1, CCT2, CCT3, CCT4, CCT5, CCT6A, CCT6B, CCT7, CCT8, CD2AP, CD2BP2, CD59, CD81, CDC27, CDC37, CDC40, CDC42, CDC50A, CDC5L, CDC73, CDH2, CDK1, CDK2, CDK4, CDK5, CDK5RAP2, CDKN2A, CDV3, CELF1, CEP170, CEPT1, CFAP298, CFL1, CFL2, CHAMP1, CHCHD2, CHCHD3, CHD3, CHD4, CHD5, CHD8, CHEK1, CHERP, CHMP4A, CHMP4B, CHMP5, CHORDC1, CHTOP, CIAO2B, CIAPIN1, CIP2A, CIRBP, CISD1, CISD2, CITED1, CKAP4, CKAP5, CKB, CKMT1B, CKMT2, CKS1B, CLASP2, CLIC1, CLIC4, CLINT1, CLN6, CLNS1A, CLP1, CLPB, CLPP, CLPTM1, CLPX, CLSPN, CLTA, CLTC, CLTCL1, CMPK1, CNBP, CNDP2, CNN3, CNOT1, CNOT2, CNOT4, CNPY2, COA3, COA7, COG1, COIL, COMMD8, COMT, COPA, COPB1, COPB2, COPE, COPG1, COPS2, COPS3, COPS4, COPS6, COPS7B, COPS8, COPZ1, CORO1B, CORO1C, CORO7, COTL1, COX4I1, COX5A, COX6B1, COX7A2, COXFA4, CPNE1, CPNE2, CPNE3, CPNE4, CPNE5, CPNE8, CPNE9, CPOX, CPSF1, CPSF2, CPSF3, CPSF6, CPSF7, CRK, CRKL, CRTAP, CRYZ, CS, CSDE1, CSE1L, CSNK2A1, CSNK2A2, CSNK2B, CSRP2, CSTB, CSTF1, CSTF2, CSTF2T, CSTF3, CTBP1, CTCF, CTCFL, CTNNA1, CTNNA2, CTNNB1, CTNNBL1, CTNND1, CTPS1, CTPS2, CTSC, CTSD, CTTN, CTTNBP2NL, CUL1, CUL3, CUL4A, CUL4B, CUTA, CXXC1, CYB5B, CYB5R3, CYC1, CYCS, CYFIP1, CYP2R1, CZIB, DAP, DAP3, DARS1, DARS2, DAZAP1, DBN1, DBNL, DBR1, DCAF7, DCAF8, DCP1A, DCP1B, DCPH1, DCPS, DCTN1, DCTN2, DCTPP1, DCXR, DDAH1, DDB1, DDI2, DDOST, DDRGK1, DDT, DDX1, DDX17, DDX18, DDX19A, DDX20, DDX21, DDX23, DDX24, DDX39A, DDX39B, DDX3X, DDX42, DDX46, DDX47, DDX5, DDX50, DDX54, DDX56, DDX6, DECR1, DEK, DENR, DES, DFFA, DHFR, DHX15, DHX16, DHX29, DHX30, DHX36, DHX37, DHX38, DHX9, DIABLO, DIAPH1, DIS3, DIS3L, DKC1, DLAT, DLD, DLG1, DLST, DMRT3, DMTN, DNAAF5, DNAH7, DNAJA1, DNAJA2, DNAJB1, DNAJB11, DNAJB6, DNAJC2, DNAJC7, DNAJC8, DNM1L, DNM2, DNPH1, DPF2, DPH2, DPP3, DPY30, DPYSL2, DPYSL3, DPYSL5, DR1, DRG1, DRG2, DSG2, DSP, DST, DSTN, DTYMK, DUS3L, DUSP3, DUT, DYNC1H1, DYNC1I2, DYNC1LI1, DYNLL1, DYNLL2, DYNLRB1, EAPP, EBNA1BP2, ECH1, ECHS1, ECI1, ECI2, ECPAS, EDC3, EDC4, EDEM1, EDF1, EEA1, EEF1A1, EEF1A2, EEF1B2, EEF1D, EEF1E1, EEF1G, EEF2, EFCAB5, EFTUD2, EIF1, EIF1AY, EIF2A, EIF2B1, EIF2B3, EIF2B4, EIF2S1, EIF2S2, EIF2S3, EIF3A, EIF3B, EIF3CL, EIF3D, EIF3E, EIF3F, EIF3G, EIF3H, EIF3I, EIF3J, EIF3K, EIF3L, EIF3M, EIF4A1, EIF4A2, EIF4A3, EIF4B, EIF4E, EIF4G1, EIF4G2, EIF4G3, EIF4H, EIF5, EIF5A2, EIF5AL1, EIF5B, EIF6, ELAC2, ELAVL1, ELOB, ELOC, ELP1, ELP2, EMC1, EMC2, EMC7, EMD, EMG1, EML4, ENAH, ENO1, ENO3, ENSA, ENY2, EPB41, EPB41L2, EPB41L3, EPHX1, EPRS1, EPS15L1, ERGIC3, ERH, ERLIN2, ERO1A, ERP29, ERP44, ESD, ESYT1, ETF1, ETFA, ETFB, EWSR1, EXOSC1, EXOSC10, EXOSC4, EXOSC6, EXOSC7, EZH2, EZR, FABP5, FAF1, FAF2, FAH, FAHD2B, FAIM, FAM107B, FAM120A, FAM162A, FAM169A, FAM50A, FAM90A26, FANCD2, FANCI, FARSA, FARSB, FASN, FAU, FBL, FDPS, FEN1, FERMT2, FH, FHL1, FHL2, FIGNL1, FIP1L1, FKBP10, FKBP14, FKBP1A, FKBP2, FKBP3, FKBP4, FKBP5, FKBP8, FLNA, FLNB, FLNC, FLYWCH2, FMR1, FN3KRP, FOXJ2, FOXK2, FOXN2, FSCN1, FTH1, FTSJ3, FUBP1, FUBP3, FUS, FXR1, FXR2, G3BP1, G3BP2, G6PD, GABARAPL2, GAK, GALK1, GALNT1, GAMT, GANAB, GAPDH, GAPVD1, GAR1, GART, GATAD2B, GATD3, GCDH, GCLM, GCN1, GCSH, GDI1, GDI2, GEMIN4, GEMIN5, GET3, GFAP, GFPT1, GFPT2, GGCT, GGH, GIGYF2, GINS4, GIPC1, GLDC, GLOD4, GLRX, GLRX3, GLRX5, GLS, GLUD1, GLUL, GMPPA, GMPPB, GMPS, GNB1, GNB2, GNL1, GNL2, GNL3, GNPNAT1, GOLGA2, GOLGA3, GOPC, GORASP2, GOT1, GOT2, GPATCH4, GPI, GPKOW, GPS1, GPSM1, GRB2, GRHPR, GRM5, GRPEL1, GRSF1, GRWD1, GSK3B, GSPT1, GSPT2, GSR, GSS, GSTK1, GSTO1, GSTP1, GTF2F1, GTF2F2, GTF2H1, GTF2H2C_2, GTF2I, GTF3C1, GTPBP4, GTSE1, GTSF1, GUK1, GYG1, GYS1, H1-0, H1-10, H1-2, H1-4, H1-5, H2AC17, H2AC20, H2AC21, H2AC25, H2AJ, H2AX, H2AZ1, H2AZ2, H2BC12L, H2BC13, H2BC18, H2BC21, H3-3B, H3-5, H3C12, H4C16, HACD2, HACD3, HACL2, HADH, HADHA, HADHB, HAGH, HARS1, HAT1, HBS1L, HCFC1, HDAC1, HDAC2, HDGF, HDGFL2, HDHD5, HDLBP, HEATR1, HEATR3, HEBP2, HEXIM1, HGH1, HIBADH, HIBCH, HIF1AN, HINT1, HINT2, HK1, HK2, HKDC1, HLA-A, HLA-C, HLTF, HMBS, HMGA1, HMGA2, HMGB1, HMGB2, HMGB3, HMGCS1, HMGCS2, HMGXB4, HMOX1, HMOX2, HMX3, HNRNPA0, HNRNPA1, HNRNPA1L2, HNRNPA2B1, HNRNPA3, HNRNPAB, HNRNPC, HNRNPCL1, HNRNPD, HNRNPDL, HNRNPF, HNRNPH1, HNRNPH2, HNRNPH3, HNRNPK, HNRNPL, HNRNPM, HNRNPR, HNRNPU, HNRNPUL1, HNRNPUL2, HP1BP3, HPRT1, HSBP1, HSD17B10, HSD17B4, HSDL1, HSP90AA1, HSP90AB1, HSP90B1, HSPA14, HSPA1B, HSPA1L, HSPA2, HSPA4, HSPA4L, HSPA5, HSPA6, HSPA8, HSPA9, HSPB1, HSPD1, HSPE1, HSPH1, HTATSF1, HUWE1, HYOU1, HYPK, IARS1, IARS2, IBA57, IDE, IDH1, IDH3A, IDH3B, IDH3G, IFT27, IGBP1, IGF2BP1, IGF2BP2, IGF2BP3, IGF2R, IK, ILF2, ILF3, ILK, ILKAP, IMMT, IMPA1, IMPDH1, IMPDH2, INTS12, IPO4, IPO5, IPO7, IPO8, IPO9, IQGAP1, IRAK1, IRF2BP2, IRS4, ISOC1, ITGB1, ITPA, IVD, IWS1, JPT1, JUN, JUP, KARS1, KCTD12, KCTD16, KDM1A, KDM3A, KGD4, KHDRBS1, KHSRP, KIAA1143, KIF11, KIF2A, KIF5A, KIF5B, KIF5C, KLC1, KLC2, KLC4, KPNA1, KPNA2, KPNA4, KPNA5, KPNB1, KRI1, KRT1, KRT3, KRT5, KRT78, KRT8, KRT85, KTN1, KYAT3, LAGE3, LAMP2, LAMTOR1, LAMTOR3, LAMTOR5, LARP1, LARP1B, LARP4, LARP4B, LARS1, LASP1, LBR, LCP1, LDHA, LDHAL6B, LDHB, LEO1, LETM1, LIMA1, LIN7C, LLPH, LMAN1, LMAN2, LMNA, LMNB1, LMNB2, LONP1, LPCAT1, LRBA, LRPAP1, LRPPRC, LRRC40, LRRC47, LRRC59, LRRFIP1, LSM12, LSM14A, LSM2, LSM4, LSM6, LTA4H, LUC7L, LUC7L2, LUC7L3, LYAR, MACF1, MACROD1, MACROH2A1, MACROH2A2, MAD2L1, MAGED1, MAGED2, MAGOHB, MANF, MAP1S, MAP2K1, MAP2K4, MAP4, MAPK1, MAPK14, MAPKAPK2, MAPRE1, MAPRE2, MARCKS, MAT2A, MAT2B, MATR3, MAVS, MAZ, MBD3, MCCC2, MCL1, MCM2, MCM3, MCM4, MCM5, MCM6, MCM7, MCMBP, MCTS1, MDH1, MDH2, MDN1, MED1, MED9, MESD, METAP1, METAP2, METTL3, MFN2, MGST3, MID1, MIF, MIPEP, MIX23, MKRN2, MLEC, MMGT1, MOB1A, MOB1B, MOGS, MORC2, MORF4L1, MPI, MPLKIP, MPP1, MPST, MRE11, MRFAP1, MRI1, MRPL12, MRPL14, MRPL15, MRPL17, MRPL2, MRPL23, MRPL27, MRPL37, MRPL38, MRPL39, MRPL4, MRPL45, MRPL46, MRPL47, MRPL49, MRPL58, MRPS11, MRPS12, MRPS17, MRPS18A, MRPS18B, MRPS18C, MRPS22, MRPS23, MRPS26, MRPS27, MRPS28, MRPS31, MRPS34, MRPS5, MRPS7, MRPS9, MRTFA, MSH2, MSH6, MSI1, MSI2, MSN, MT-ATP6, MT-CO2, MTA2, MTAP, MTCH2, MTDH, MTHFD1, MTHFD1L, MTHFD2, MTPN, MTREX, MTX1, MTX2, MYBBP1A, MYCBP, MYDGF, MYG1, MYH10, MYH11, MYH14, MYH7B, MYH9, MYL12B, MYL6, MYO1B, MYO1C, MYO1E, MYO6, NAA10, NAA15, NAA25, NAA38, NAA50, NACA, NAMPT, NANS, NAP1L1, NAP1L4, NAPA, NARS1, NASP, NAT10, NAXE, NCAPD2, NCAPG, NCAPH, NCBP2, NCKAP1, NCOA5, NCOR1, NDRG1, NDUFA5, NDUFA6, NDUFA7, NDUFA8, NDUFA9, NDUFAF3, NDUFB10, NDUFB11, NDUFB2, NDUFB4, NDUFB7, NDUFB9, NDUFS1, NDUFS2, NDUFS3, NDUFS5, NDUFS6, NDUFS8, NDUFV1, NDUFV2, NEDD8, NEFL, NEFM, NEMF, NENF, NF1, NF2, NFRKB, NFS1, NHERF1, NHERF2, NHLRC2, NHP2, NIFK, NIPSNAP1, NIPSNAP2, NKAP, NKRF, NKTR, NME1, NME2, NMT1, NNT, NOB1, NOC2L, NOL6, NOL7, NOLC1, NOMO2, NONO, NOP10, NOP14, NOP16, NOP2, NOP56, NOP58, NOSIP, NPEPPS, NPLOC4, NPM1, NPM3, NPTN, NRDC, NSA2, NSDHL, NSF, NSFL1C, NSMCE3, NSUN2, NT5C, NT5DC1, NTPCR, NUBP2, NUCB2, NUCLEOLIN, NUDC, NUDCD2, NUDCD3, NUDT21, NUFIP2, NUMA1, NUP133, NUP153, NUP155, NUP188, NUP205, NUP214, NUP35, NUP43, NUP50, NUP54, NUP62, NUP85, NUP88, NUP93, NUP98, NUTF2, NVL, NXF1, OAT, OCRL, OGA, OGDH, OLA1, OSBP, OSGEP, OTUB1, OTUD6B, OXSR1, P4HA1, P4HB, PA2G4, PABPC1, PABPC1L2B, PABPC3, PABPC4, PABPC4L, PABPN1, PACSIN2, PAF1, PAFAH1B1, PAFAH1B2, PAFAH1B3, PAICS, PAK1, PAK2, PAK4, PAPSS1, PAPSS2, PARD6B, PARK7, PARP1, PATZ1, PAWR, PBDC1, PCBD1, PCBP1, PCBP2, PCBP3, PCLAF, PCMT1, PCNA, PCNP, PDAP1, PDCD10, PDCD4, PDCD5, PDCD6, PDCD6IP, PDCL3, PDE12, PDHA1, PDHB, PDIA3, PDIA4, PDIA6, PDLIM1, PDLIM5, PDLIM7, PDS5A, PDS5B, PDXK, PEBP1, PELO, PELP1, PEPD, PES1, PFAS, PFDN1, PFDN2, PFDN4, PFDN5, PFDN6, PFKL, PFN1, PFN2, PGAM1, PGAM2, PGAM5, PGD, PGK1, PGLS, PGM1, PGP, PGRMC1, PGRMC2, PHAX, PHB1, PHB2, PHF5A, PHF6, PHGDH, PHPT1, PIGK, PIH1D1, PIN1, PIN4, PIP5K1A, PIR, PITPNB, PITRM1, PKM, PKN2, PKP2, PLAA, PLD3, PLEC, PLIN3, PLOD1, PLOD2, PLRG1, PLS1, PLS3, PMPCB, PNN, PNO1, PNP, PNPLA8, PNPT1, POFUT1, POGLUT3, POLA1, POLA2, POLD1, POLD2, POLDIP2, POLDIP3, POLR1A, POLR1B, POLR1C, POLR1G, POLR2A, POLR2B, POLR2C, POLR2D, POLR2E, POLR2G, POLR2J, POP1, POR, POTEE, PPA1, PPA2, PPAT, PPHLN1, PPIA, PPIAL4G, PPIB, PPID, PPIE, PPIF, PPIG, PPIH, PPIL1, PPIL3, PPM1A, PPM1G, PPME1, PPP1CA, PPP1CB, PPP1CC, PPP1R10, PPP1R14B, PPP1R7, PPP1R8, PPP2CA, PPP2R1A, PPP2R1B, PPP2R2A, PPP2R2B, PPP2R5D, PPP4C, PPP4R2, PPP5C, PPP6R3, PPWD1, PQBP1, PRCP, PRDX1, PRDX2, PRDX3, PRDX4, PRDX5, PRDX6, PRIM1, PRIM2, PRKAR1A, PRKAR2A, PRKCSH, PRKDC, PRMT1, PRMT5, PRP4K, PRPF19, PRPF3, PRPF39, PRPF4, PRPF40A, PRPF6, PRPF8, PRPS1, PRPS2, PRPSAP2, PRRC2A, PRRC2B, PRRC2C, PSAP, PSAT1, PSIP1, PSMA1, PSMA2, PSMA3, PSMA4, PSMA5, PSMA6, PSMA7, PSMA8, PSMB1, PSMB2, PSMB3, PSMB4, PSMB5, PSMB6, PSMB7, PSMC1, PSMC2, PSMC3, PSMC4, PSMC5, PSMC6, PSMD1, PSMD10, PSMD11, PSMD12, PSMD13, PSMD14, PSMD2, PSMD3, PSMD4, PSMD6, PSMD7, PSMD8, PSMD9, PSME1, PSME3, PSME3IP1, PSMF1, PSPC1, PSPH, PTBP1, PTCD1, PTCD3, PTGES3, PTP4A2, PTPA, PTPN11, PTPN23, PTPRF, PTPRU, PTRH2, PTRHD1, PUF60, PUM3, PUS1, PVR, PWP1, PWP2, PYCR1, PYCR2, PYCR3, PYGB, PYGL, PYGM, QDPR, QKI, QRICH1, RAB10, RAB14, RAB1A, RAB1B, RAB2A, RAB5C, RAB7A, RAB8A, RAC1, RAC3, RACK1, RAD18, RAD21, RAD23A, RAD23B, RAD50, RAD54L2, RADX, RAE1, RAF1, RALY, RALYL, RAN, RANBP1, RANBP2, RANBP3, RANBP6, RANGAP1, RAP1B, RAP1GDS1, RARS1, RAVER1, RB1, RBBP4, RBBP6, RBBP7, RBFOX1, RBFOX2, RBM10, RBM12, RBM14, RBM15, RBM22, RBM25, RBM26, RBM28, RBM3, RBM38, RBM39, RBM4, RBM42, RBM5, RBM8A, RBMX, RBMXL3, RCC1, RCC2, RCN2, RDH11, RDX, REEP5, REPIN1, REXO2, RFC2, RFC3, RFC5, RFX1, RGS12, RHEB, RHOA, RHOT2, RIOX2, RNASEH2A, RNASEH2B, RNASEH2C, RNASET2, RNF126, RNF138, RNF20, RNF40, RNH1, RNPEP, RNPS1, RO60, ROCK2, RPA1, RPA2, RPA3, RPE, RPL10, RPL10A, RPL11, RPL12, RPL13, RPL13A, RPL14, RPL15, RPL18, RPL18A, RPL19, RPL21, RPL22, RPL22L1, RPL23, RPL23A, RPL24, RPL26, RPL27, RPL27A, RPL28, RPL29, RPL3, RPL30, RPL31, RPL32, RPL34, RPL35, RPL35A, RPL36, RPL36AL, RPL37, RPL37A, RPL38, RPL39, RPL3L, RPL4, RPL5, RPL6, RPL7, RPL7A, RPL8, RPLP0, RPLP1, RPLP2, RPN1, RPN2, RPRD1A, RPRD1B, RPRD2, RPS10, RPS11, RPS12, RPS13, RPS14, RPS15, RPS15A, RPS16, RPS17, RPS18, RPS19, RPS2, RPS20, RPS21, RPS23, RPS24, RPS25, RPS27, RPS27A, RPS28, RPS29, RPS3, RPS3A, RPS4X, RPS4Y2, RPS5, RPS6, RPS7, RPS8, RPS9, RPSA2, RRBP1, RRM1, RRM2, RRP12, RRP15, RRP1B, RRS1, RSL1D1, RTCB, RTN4, RTRAF, RUFY1, RUVBL1, RUVBL2, RYR2, S100A11, S100A13, SACM1L, SAE1, SAFB, SAFB2, SAMHD1, SAMM50, SAP18, SAP30, SAP30BP, SARNP, SARS2, SART1, SART3, SBDS, SCAF4, SCAMP3, SCARB1, SCCPDH, SCD, SCFD1, SCML2, SCO2, SCP2, SCRIB, SCRN1, SDCBP, SDF2L1, SDF4, SDHA, SDHB, SEC13, SEC23A, SEC23B, SEC23IP, SEC24B, SEC24C, SEC24D, SEC31A, SEC61B, SEC62, SEC63, SEH1L, SEPHS1, SERBP1, SERPINB6, SERPINH1, SET, SF1, SF3A1, SF3A2, SF3A3, SF3B1, SF3B2, SF3B3, SF3B4, SF3B5, SF3B6, SFPQ, SFXN1, SGTA, SH2B1, SH2B3, SH3GL1, SH3GLB1, SHMT2, SKIC2, SKIC8, SKP1, SLC16A1, SLC1A5, SLC25A1, SLC25A10, SLC25A11, SLC25A13, SLC25A20, SLC25A22, SLC25A3, SLC25A4, SLC25A5, SLC25A6, SLC3A2, SLC4A1AP, SLC7A5, SLIRP, SLK, SMAD1, SMAD5, SMAP1, SMARCA4, SMARCA5, SMARCC1, SMARCC2, SMARCD2, SMARCE1, SMC1A, SMC2, SMC3, SMC4, SMN1, SMN2, SMNDC1, SMU1, SNAP23, SNAP29, SND1, SNRNP200, SNRNP40, SNRNP70, SNRPA, SNRPA1, SNRPB, SNRPB2, SNRPC, SNRPD1, SNRPD2, SNRPD3, SNRPE, SNRPF, SNRPG, SNU13, SNW1, SNX12, SNX2, SNX27, SNX3, SNX6, SOD2, SON, SORD, SPAG9, SPART, SPDL1, SPEN, SPR, SPTAN1, SPTBN1, SPTLC1, SPTLC2, SQSTM1, SREK1, SRI, SRM, SRP14, SRP19, SRP54, SRP68, SRP72, SRP9, SRPK1, SRPRB, SRRM1, SRRM2, SRRT, SRSF1, SRSF10, SRSF11, SRSF2, SRSF3, SRSF4, SRSF5, SRSF6, SRSF7, SRSF9, SSB, SSBP1, SSR1, SSR3, SSR4, SSRP1, ST13, STAG2, STAMBP, STAT1, STAT3, STAU1, STIM1, STIP1, STK10, STK26, STK4, STMN1, STOML2, STRAP, STRBP, STRN3, STRN4, STT3A, STUB1, STX12, STX7, SUB1, SUCLG1, SUCLG2, SUGT1, SUMO1, SUMO3, SUPT16H, SUPT4H1, SUPT5H, SUPT6H, SURF6, SUZ12, SWAP70, SYAP1, SYNCRIP, SZRD1, TACC3, TACO1, TAF15, TAF9, TAGLN2, TALDO1, TARDBP, TARS1, TAX1BP3, TBC1D13, TBC1D4, TBCA, TBCB, TBCD, TBCE, TCAF1, TCEA1, TCERG1, TCF25, TCOF1, TCP1, TECR, TEP1, TERF2IP, TES, TFAM, TFG, TFRC, THOC1, THOC2, THOC3, THOP1, THRAP3, THUMPD1, TIA1, TIAL1, TIGAR, TIMM13, TIMM44, TIMM50, TIMM9, TIPRL, TJP1, TK1, TKT, TLN1, TLN2, TM9SF1, TM9SF2, TM9SF3, TMA7, TMED10, TMED2, TMED5, TMED9, TMEM109, TMEM11, TMEM165, TMEM256, TMEM33, TMEM41B, TMEM43, TMEM70, TMOD3, TMPO, TMX1, TNPO1, TNPO3, TOGARAM2, TOMM22, TOMM34, TOMM40, TOMM70, TOP1, TOR1AIP1, TOR1AIP2, TP53, TP53BP1, TPD52, TPD52L1, TPD52L2, TPI1, TPM3, TPM4, TPP1, TPP2, TPR, TPT1, TRA2A, TRA2B, TRAFD1, TRAP1, TRIM25, TRIM26, TRIM28, TRIM32, TRIM33, TRIM67, TRIP12, TRIP13, TRIP6, TRIR, TRMT1, TRMT10C, TRMT112, TRO, TSC22D2, TSFM, TSLIG2, TSLIG3A, TSN, TSNAX, TSPYL1, TSR1, TSR2, TTC1, TTC9, TTC9C, TTLL12, TTN, TUBA1A, TUBA4A, TUBA8, TUBB, TUBB1, TUBB2B, TUBB3, TUBB4B, TUBB6, TUBB8, TUBG1, TUBG2, TUFM, TWF1, TWF2, TXLNA, TXLNG, TXN, TXN2, TXNDC12, TXNDC17, TXNDC5, TXNDC9, TXNL1, TXNRD1, TYMS, U2AF1, U2AF2, U2SURP, UAP1, UBA1, UBA2, UBA3, UBA52, UBA6, UBAP2, UBAP2L, UBE2A, UBE2C, UBE2D1, UBE2D2, UBE2D3, UBE2E1, UBE2E2, UBE2E3, UBE2I, UBE2K, UBE2L3, UBE2M, UBE2N, UBE2NL, UBE2O, UBE2T, UBE2V1, UBE2V2, UBFD1, UBL4A, UBL5, UBLCP1, UBQLN1, UBQLN2, UBQLN4, UBR2, UBR4, UBR5, UBXN1, UCHL1, UCHL3, UCK2, UFD1, UFM1, UGDH, UIMC1, UMPS, UNC45A, UPF1, UQCRB, UQCRC1, UQCRC2, UQCRFS1, UQCRQ, UROD, USO1, USP10, USP14, USP19, USP5, USP7, USP9X, USP9Y, UTRN, VAMP3, VAPA, VAPB, VARS1, VAT1, VBP1, VCL, VCP, VDAC1, VDAC2, VDAC3, VEZF1, VIM, VPS13B, VPS35, VPS4A, VTA1, WAC, WARS1, WBP11, WDHD1, WDR1, WDR18, WDR33, WDR36, WDR43, WDR48, WDR5, WDR6, WDR73, WDR77, WDR82, WFS1, WIPF2, WNK1, XPNPEP1, XPO1, XPO5, XPOT, XRCC1, XRCC5, XRCC6, XRN2, YARS1, YBX1, YBX3, YLPM1, YME1L1, YRDC, YTHDC2, YTHDF1, YTHDF2, YWHAB, YWHAE, YWHAG, YWHAH, YWHAQ, YWHAZ, YY1, ZC3H11A, ZC3H15, ZC3H18, ZC3H7A, ZC3HAV1, ZC3HAV1L, ZCCHC8, ZMAT2, ZMPSTE24, ZMYM4, ZMYND8, ZNF207, ZNF281, ZNF326, ZNF345, ZNF503, ZNF512, ZNF598, ZNF629, ZNF638, ZNF658, ZNF768, ZNF787, ZNRD2, ZPR1, ZRANB2, ZW10, ZYX

Column: NIHMS1525330-supplement-Dataset_5.xlsx-KB02-JQ1_protein_list_Rep2-Symbol
Caption: cells revealed selective degradation of BRD4, but not BRD2 or BRD3 (Fig. 6h and **Supplementary Dataset 5**)
Genes (1782): AAAS, AAR2, AARS1, AASDHPPT, ABCD3, ABCE1, ABCF1, ABCF2, ABHD14B, ACAA1, ACAA2, ACAD9, ACADM, ACAP2, ACAT1, ACAT2, ACBD3, ACIN1, ACLY, ACO2, ACOT7, ACP1, ACSL3, ACTA1, ACTB, ACTBL2, ACTL6A, ACTN1, ACTN4, ACTR1A, ACTR2, ACTR3, ADAM10, ADAR, ADD1, ADH5, ADI1, ADK, ADNP, ADRM1, ADSL, ADSS2, AGK, AGL, AGPS, AHCY, AHCYL1, AHCYL2, AHNAK, AHSA1, AIFM1, AIFM3, AIMP1, AIMP2, AIP, AK1, AK2, AKAP1, AKAP12, AKAP13, AKAP8L, AKR1B1, ALB, ALDH16A1, ALDH18A1, ALDH1B1, ALDH7A1, ALDH9A1, ALDOA, ALDOC, ALKBH5, ALYREF, AMOT, ANKLE2, ANLN, ANP32A, ANP32B, ANP32E, ANXA11, ANXA2, ANXA5, ANXA6, ANXA7, AP1G1, AP1M1, AP3B1, AP3B2, AP3D1, APEX1, API5, APMAP, APRT, AQR, ARCN1, ARF1, ARF3, ARHGDIA, ARIH1, ARL6IP5, ARL8B, ARPC1A, ARPC2, ARPC3, ARPC4, ARPC4-TTLL3, ARPC5, ARPIN-AP3S2, ASNS, ATAD2B, ATAD3A, ATIC, ATL2, ATOX1, ATP1A1, ATP1A2, ATP1B3, ATP2A2, ATP2B1, ATP2B4, ATP5F1A, ATP5F1B, ATP5F1C, ATP5F1D, ATP5F1E, ATP5IF1, ATP5ME, ATP5MG, ATP5PB, ATP5PD, ATP5PO, ATP6V1A, ATP6V1B2, ATP6V1E1, ATXN10, ATXN2L, AUP1, AURKA, B2M, BAG2, BAG3, BAG6, BANF1, BAX, BCAP31, BCAS2, BCKDHA, BCLAF1, BEND3, BID, BLMH, BLVRB, BOLA2B, BOP1, BPNT1, BRD2, BRD3, BRD4, BRIX1, BSG, BTF3, BTF3L4, BUB1, BUB3, BYSL, BZW1, BZW2, C1QBP, C1orf167, C1orf52, C9orf78, CA2, CACYBP, CAD, CADM1, CALD1, CALR, CAND1, CANX, CAP1, CAPRIN1, CAPZA1, CAPZA2, CAPZB, CARHSP1, CARS1, CASC3, CASK, CAT, CBLL1, CBR1, CBS, CBX1, CBX3, CBX5, CC2D1A, CC2D1B, CCAR1, CCAR2, CCDC117, CCDC12, CCDC124, CCDC144A, CCDC47, CCDC86, CCNA2, CCNT1, CCT2, CCT3, CCT4, CCT5, CCT6A, CCT6B, CCT7, CCT8, CD2AP, CD2BP2, CD59, CDC37, CDC42, CDC50A, CDC5L, CDK1, CDK2, CDK4, CDK5, CDKN2A, CDV3, CELF1, CFL1, CFL2, CHCHD3, CHD4, CHD8, CHERP, CHMP1A, CHMP4B, CHORDC1, CHTOP, CIAPIN1, CISD1, CITED1, CKAP4, CKAP5, CKB, CKMT1B, CKS1B, CLASP2, CLIC1, CLIC4, CLINT1, CLNS1A, CLPTM1, CLPX, CLTA, CLTC, CMPK1, CMSS1, CNBP, CNN3, CNPY2, COA3, COG1, COMT, COPA, COPB1, COPB2, COPE, COPS4, COPS6, COPS7B, COPS8, COPZ1, CORO1B, CORO1C, COX4I1, COX5A, COXFA4, CPD, CPNE1, CPNE3, CPNE9, CPOX, CPSF1, CPSF6, CPSF7, CPT2, CRK, CRKL, CRYZ, CS, CSDE1, CSE1L, CSNK2A1, CSNK2A2, CSNK2B, CSRP2, CSTB, CSTF1, CSTF2, CSTF2T, CSTF3, CTNNA1, CTNNBL1, CTNND1, CTPS1, CTPS2, CTSC, CTSD, CTTN, CTTNBP2NL, CUL1, CUL2, CUL3, CUTA, CWC27, CXXC1, CYB5B, CYB5R1, CYB5R3, CYC1, CYCS, CYFIP1, CYFIP2, CYP2R1, DAP, DAP3, DARS1, DARS2, DAZAP1, DBN1, DBNL, DBR1, DCAF7, DCP1A, DCPH1, DCPS, DCTN1, DCTN2, DCTPP1, DCXR, DDA1, DDB1, DDI2, DDOST, DDT, DDX1, DDX17, DDX18, DDX19A, DDX20, DDX21, DDX23, DDX24, DDX39A, DDX39B, DDX3X, DDX42, DDX46, DDX5, DDX50, DDX54, DDX6, DECR1, DEK, DERL1, DFFA, DHFR, DHX15, DHX16, DHX30, DHX36, DHX37, DHX9, DIABLO, DICER1, DIMT1, DIS3, DKC1, DLAT, DLD, DLG1, DLST, DNAAF5, DNAH8, DNAJA1, DNAJA2, DNAJB1, DNAJC2, DNAJC7, DNAJC8, DNM1L, DNM2, DNMT1, DNPH1, DNTTIP2, DPY30, DPYSL5, DR1, DRG1, DSP, DSTN, DTYMK, DUSP3, DUT, DYNC1H1, DYNC1I2, DYNC1LI1, DYNC1LI2, DYNLL1, EARS2, EBNA1BP2, EBP, ECH1, ECHS1, ECPAS, EDC3, EDC4, EDF1, EEA1, EEF1A1, EEF1A2, EEF1B2, EEF1D, EEF1G, EEF2, EFTUD2, EHBP1L1, EHD1, EHD3, EIF1, EIF1AY, EIF2A, EIF2B1, EIF2B4, EIF2S1, EIF2S2, EIF2S3, EIF3A, EIF3B, EIF3CL, EIF3D, EIF3E, EIF3F, EIF3G, EIF3H, EIF3I, EIF3J, EIF3K, EIF3L, EIF3M, EIF4A1, EIF4A2, EIF4A3, EIF4B, EIF4E, EIF4G1, EIF4G2, EIF4H, EIF5, EIF5A2, EIF5AL1, EIF5B, EIF6, ELAC2, ELAVL1, ELOB, ELOC, EMC2, EMD, EML4, ENAH, ENO1, ENSA, EPB41, EPB41L2, EPB41L3, EPHX1, EPPK1, EPRS1, ERGIC3, ERH, ERO1A, ERP29, ESD, ESF1, ESYT1, ETF1, ETFA, ETFB, EWSR1, EXOSC1, EZR, FABP5, FAF2, FAH, FAM120A, FAM162A, FAM50A, FAM50B, FANCI, FARSA, FARSB, FASN, FAU, FBL, FBXL19, FBXO34, FDXR, FEN1, FERMT2, FH, FHL1, FKBP10, FKBP14, FKBP1A, FKBP2, FKBP3, FKBP4, FKBP8, FLNA, FLNB, FLNC, FLOT1, FMN2, FOXK2, FSCN1, FTH1, FTSJ3, FUBP1, FUBP3, FUS, FXR1, FXR2, G3BP1, G3BP2, G6PD, GABARAP, GABARAPL1, GALNT1, GANAB, GAPDH, GAPVD1, GART, GATAD2A, GATAD2B, GATD3, GCLM, GCN1, GDI1, GDI2, GEMIN5, GET3, GFM1, GFPT1, GIGYF2, GIPC1, GLDC, GLG1, GLO1, GLOD4, GLRX3, GLS, GLUD1, GLUL, GMFB, GMPPA, GMPPB, GMPS, GNAS, GNB1, GNB2, GNL1, GNL2, GOLGA2, GOPC, GORASP2, GOT1, GOT2, GPI, GRB2, GRHPR, GRM5, GRPEL1, GRSF1, GRWD1, GSPT1, GSR, GSTK1, GSTP1, GTF2B, GTF2F1, GTF2F2, GTF2I, GTF3C1, GTF3C5, GTPBP1, GTPBP4, GTSE1, GUK1, GYS1, H1-0, H1-10, H1-2, H1-4, H2AC1, H2AC20, H2AC21, H2AC25, H2AJ, H2AZ1, H2AZ2, H2BC13, H2BC14, H2BC18, H2BC21, H3-3B, H3-7, H4C16, HACD3, HADH, HADHA, HADHB, HAGH, HARS1, HAT1, HBS1L, HCCS, HCFC1, HDAC1, HDAC2, HDDC2, HDGF, HDGFL2, HDHD5, HDLBP, HEATR3, HGH1, HIBADH, HIF1AN, HINT1, HINT2, HIP1R, HK2, HLTF, HMBS, HMGA1, HMGB1, HMGB2, HMGB3, HMGCS1, HMGN2, HMGN3, HMOX1, HMOX2, HMX3, HNRNPA0, HNRNPA1, HNRNPA1L2, HNRNPA2B1, HNRNPA3, HNRNPAB, HNRNPC, HNRNPCL1, HNRNPD, HNRNPDL, HNRNPF, HNRNPH1, HNRNPH2, HNRNPH3, HNRNPK, HNRNPL, HNRNPLL, HNRNPM, HNRNPR, HNRNPU, HNRNPUL1, HNRNPUL2, HPRT1, HRNR, HSD17B10, HSD17B12, HSD17B4, HSDL2, HSP90AA1, HSP90AB1, HSP90B1, HSPA14, HSPA1B, HSPA1L, HSPA2, HSPA4, HSPA4L, HSPA5, HSPA6, HSPA8, HSPA9, HSPD1, HSPE1, HSPH1, HTATSF1, HUWE1, HYOU1, IARS1, IARS2, IDH1, IDH2, IDH3A, IDH3B, IDH3G, IGF2BP1, IGF2BP2, IGF2BP3, IGF2R, IK, ILF2, ILF3, ILKAP, IMMT, IMP4, IMPDH1, IMPDH2, INA, IPO4, IPO5, IPO7, IQGAP1, IQGAP3, IRAK3, IRF2BP2, IRF2BPL, IRS4, ITGB1, ITPA, IVD, JPT1, JUP, KARS1, KCTD12, KGD4, KHDRBS1, KHSRP, KIF5B, KIFC1, KLC2, KLC3, KPNA1, KPNA2, KPNA4, KPNA6, KPNB1, KRT1, KTN1, KYAT3, LACTB2, LAGE3, LAMP2, LAMTOR1, LAMTOR3, LAMTOR5, LARP1, LARP4, LARS1, LARS2, LASP1, LBR, LCP1, LDHA, LDHB, LEO1, LETM1, LIMA1, LIMD1, LIN7C, LLPH, LMAN1, LMAN2, LMNA, LMNB1, LMNB2, LONP1, LRP1, LRPPRC, LRRC47, LRRC59, LSM12, LSM14A, LSM4, LTA4H, LUC7L, LUC7L2, LUC7L3, LYAR, LYPLA2, MACF1, MACROH2A1, MAD2L1, MAGED2, MAGI3, MAGOHB, MANF, MAP1B, MAP1S, MAP2K1, MAP2K2, MAP4, MAPK1, MAPKAPK2, MAPRE1, MAPRE2, MARCKS, MARCKSL1, MAT2A, MAT2B, MATR3, MAX, MCAT, MCCC2, MCM2, MCM3, MCM4, MCM5, MCM6, MCM7, MCMBP, MCTS1, MDC1, MDH1, MDH2, MDN1, MED1, MED15, MESD, METAP1, METAP2, MGST3, MID1, MIF, MIPEP, MMGT1, MOB1A, MOB1B, MORC2, MPLKIP, MPRIP, MPST, MRE11, MRPL11, MRPL12, MRPL14, MRPL15, MRPL18, MRPL2, MRPL23, MRPL27, MRPL32, MRPL37, MRPL39, MRPL4, MRPL41, MRPL46, MRPL9, MRPS12, MRPS22, MRPS23, MRPS31, MRPS34, MRPS35, MRPS6, MRPS7, MRPS9, MSH2, MSH6, MSI1, MSI2, MSN, MT-ATP8, MTA2, MTAP, MTCH2, MTDH, MTHFD1, MTHFD1L, MTHFD2, MTPN, MTREX, MTX1, MYBBP1A, MYCBP, MYDGF, MYG1, MYH10, MYH11, MYH9, MYL12B, MYL6, MYO1B, MYO1E, NAA10, NAA15, NAA20, NAA50, NABP2, NACA, NAMPT, NANS, NAP1L1, NAP1L4, NARS1, NASP, NAT10, NAXE, NCAPD2, NCAPH, NCAPH2, NCBP2, NCKAP1, NCOA5, NDRG1, NDUFA13, NDUFA5, NDUFA6, NDUFA8, NDUFAF2, NDUFAF3, NDUFB10, NDUFB2, NDUFB4, NDUFS1, NDUFS2, NDUFS3, NDUFS8, NDUFV1, NDUFV2, NEDD8, NEFL, NEFM, NELFA, NF2, NFS1, NHERF1, NIF3L1, NIFK, NIPSNAP1, NIPSNAP2, NKRF, NME1, NME2, NNT, NOC2L, NOC3L, NOLC1, NOMO2, NONO, NOP16, NOP2, NOP56, NOP58, NOSIP, NOTCH2, NPEPPS, NPM1, NPM3, NRGN, NSF, NSFL1C, NSMCE3, NSUN2, NSUN6, NT5DC1, NTPCR, NUCB2, NUCLEOLIN, NUDC, NUDCD2, NUDT21, NUFIP2, NUMA1, NUP107, NUP133, NUP153, NUP155, NUP188, NUP205, NUP210, NUP214, NUP43, NUP50, NUP54, NUP62, NUP98, NUTF2, NVL, OAT, OCIAD1, OCRL, OGA, OLA1, OPA1, OTUB1, OTUD5, OTUD6B, P4HA1, P4HB, PA2G4, PABPC1, PABPC1L2B, PABPC3, PABPC4, PABPN1, PACSIN2, PAFAH1B1, PAFAH1B2, PAFAH1B3, PAICS, PAK1, PAK2, PAK4, PAPSS1, PARK7, PARP1, PBK, PCBP1, PCBP2, PCBP3, PCMT1, PCNA, PCNP, PDAP1, PDCD5, PDCD6, PDCD6IP, PDCL3, PDHA1, PDHB, PDIA3, PDIA4, PDIA6, PDLIM1, PDLIM5, PDLIM7, PDS5A, PDXDC1, PDXK, PEBP1, PEF1, PELO, PES1, PEX16, PFAS, PFDN2, PFDN5, PFKL, PFKP, PFN1, PGAM1, PGAM5, PGD, PGK1, PGK2, PGM1, PGRMC1, PGRMC2, PHAX, PHB1, PHB2, PHF5A, PHF6, PHGDH, PHPT1, PIH1D1, PIN1, PIN4, PITRM1, PKM, PKN2, PLCB3, PLEC, PLK1, PLRG1, PLS1, PLS3, PML, PMPCA, PNN, PNP, PNPT1, POFUT1, POLA2, POLD1, POLD2, POLDIP2, POLDIP3, POLR1A, POLR1E, POLR1G, POLR2B, POLR2C, POLR2E, POLR2J, POTEE, PPA1, PPA2, PPAT, PPHLN1, PPIA, PPIB, PPID, PPIF, PPIG, PPIH, PPM1F, PPM1G, PPME1, PPP1CA, PPP1CB, PPP1R12A, PPP1R14B, PPP1R7, PPP1R8, PPP2CA, PPP2R1A, PPP2R1B, PPP2R2A, PPP5C, PPP6R3, PQBP1, PRC1, PRDX1, PRDX2, PRDX3, PRDX4, PRDX5, PRDX6, PREP, PRIM1, PRIM2, PRKACA, PRKACG, PRKAR2A, PRKAR2B, PRKCSH, PRKDC, PRMT1, PRMT5, PRP4K, PRPF19, PRPF31, PRPF4, PRPF40A, PRPF6, PRPF8, PRPS1, PRPSAP2, PRR14L, PRRC2A, PRRC2B, PRRC2C, PSAP, PSAT1, PSG4, PSG5, PSMA1, PSMA2, PSMA3, PSMA4, PSMA5, PSMA6, PSMA7, PSMB1, PSMB2, PSMB3, PSMB4, PSMB5, PSMB6, PSMB7, PSMC1, PSMC2, PSMC3, PSMC4, PSMC5, PSMC6, PSMD1, PSMD10, PSMD11, PSMD12, PSMD13, PSMD14, PSMD2, PSMD3, PSMD4, PSMD6, PSMD7, PSMD9, PSME3, PSME3IP1, PSMF1, PSPC1, PSPH, PTBP1, PTBP3, PTCD1, PTCD3, PTGES3, PTPA, PTPN11, PTRHD1, PUF60, PUM1, PURA, PUS1, PYCR1, PYCR2, PYCR3, PYGB, PYGL, QDPR, QKI, QRICH1, RAB10, RAB11A, RAB11B, RAB14, RAB1A, RAB1B, RAB21, RAB2A, RAB3GAP1, RAB3GAP2, RAB5C, RAB7A, RAB8A, RAC1, RACK1, RAD23A, RAD23B, RAD50, RAE1, RALY, RAN, RANBP1, RANBP2, RANBP3, RANGAP1, RAP1B, RAP1GDS1, RARS1, RAVER1, RBBP4, RBBP6, RBBP7, RBFOX1, RBFOX2, RBM10, RBM12, RBM14, RBM22, RBM25, RBM28, RBM3, RBM33, RBM39, RBM4, RBM5, RBM6, RBM8A, RBMX, RCC1, RCC2, RCN2, RCOR2, RDX, RECQL, REEP4, REEP5, REEP6, RHOA, RIDA, RNASET2, RNF138, RNF2, RNH1, RNPEP, RNPS1, RO60, RPA1, RPA2, RPA3, RPL10, RPL10A, RPL11, RPL12, RPL13, RPL13A, RPL14, RPL15, RPL18, RPL18A, RPL19, RPL21, RPL22, RPL22L1, RPL23, RPL23A, RPL24, RPL26, RPL27, RPL27A, RPL28, RPL29, RPL3, RPL30, RPL31, RPL32, RPL34, RPL35, RPL35A, RPL36, RPL37, RPL37A, RPL38, RPL39, RPL4, RPL5, RPL6, RPL7, RPL7A, RPL8, RPLP0, RPLP1, RPLP2, RPN1, RPN2, RPP25L, RPS10, RPS11, RPS12, RPS13, RPS14, RPS15, RPS15A, RPS16, RPS17, RPS18, RPS19, RPS2, RPS20, RPS21, RPS23, RPS24, RPS25, RPS27, RPS27A, RPS28, RPS29, RPS3, RPS3A, RPS4X, RPS5, RPS6, RPS6KB1, RPS7, RPS8, RPS9, RPSA2, RRBP1, RRM1, RRM2, RRP12, RRP1B, RRS1, RSL1D1, RTCB, RTN4, RTRAF, RUVBL1, RUVBL2, S100A11, SACM1L, SAE1, SAFB, SAFB2, SAP18, SAP30, SAR1A, SAR1B, SARNP, SARS2, SART1, SART3, SBDS, SBNO1, SCAMP3, SCCPDH, SCML2, SCP2, SCRIB, SCRN1, SDCBP, SDF2L1, SDHA, SDHB, SEC13, SEC23A, SEC23B, SEC23IP, SEC31A, SEC63, SEPHS1, SERBP1, SERPINB6, SERPINH1, SET, SF1, SF3A1, SF3A2, SF3A3, SF3B1, SF3B2, SF3B3, SF3B4, SF3B5, SF3B6, SFPQ, SFXN1, SGTA, SGTB, SH3GL1, SHMT2, SKIC8, SKP1, SLAIN1, SLBP, SLC16A1, SLC1A5, SLC25A1, SLC25A10, SLC25A11, SLC25A22, SLC25A3, SLC25A5, SLC25A6, SLC3A2, SLC4A1AP, SLIRP, SLK, SLX9, SMAD1, SMAD5, SMAP2, SMARCA4, SMARCA5, SMARCC1, SMARCC2, SMARCE1, SMC1A, SMC2, SMC3, SMC4, SMN1, SMN2, SMNDC1, SMU1, SNAP23, SNAP29, SND1, SNRNP200, SNRNP40, SNRNP70, SNRPA, SNRPA1, SNRPB, SNRPB2, SNRPC, SNRPD1, SNRPD2, SNRPD3, SNRPE, SNRPF, SNRPG, SNRPN, SNTB2, SNU13, SNW1, SNX1, SNX12, SNX2, SNX3, SNX6, SOD2, SOHLH1, SORD, SP100, SPAG9, SPC24, SPIDR, SPTAN1, SPTBN1, SPTBN4, SPTLC2, SREK1, SRI, SRP14, SRP19, SRP54, SRP68, SRP72, SRP9, SRPK1, SRRM1, SRRM2, SRRT, SRSF1, SRSF10, SRSF11, SRSF2, SRSF3, SRSF5, SRSF6, SRSF7, SRSF9, SSB, SSBP1, SSR1, SSR4, SSRP1, ST13, STAG2, STAT1, STAU1, STIP1, STMN1, STOML2, STRAP, STT3A, STUB1, STX12, SUB1, SUCLA2, SUCLG1, SUCLG2, SUGT1, SUMO3, SUMO4, SUPT16H, SUPT4H1, SUPT5H, SUPT6H, SUPV3L1, SURF6, SUZ12, SWAP70, SYAP1, SYNCRIP, TACO1, TADA3, TAF15, TAGLN2, TALDO1, TARDBP, TARS1, TAX1BP3, TBC1D10B, TBC1D4, TBCA, TBCB, TBCE, TBL3, TCEA1, TCEA2, TCERG1, TCOF1, TCP1, TECR, TEKT1, TERF2IP, TFRC, THOC1, THOC2, THOC3, THOP1, THRAP3, TIA1, TIAL1, TIMM13, TIMM44, TIMM50, TIMM9, TIPRL, TJP1, TKT, TLN1, TM9SF1, TM9SF2, TM9SF3, TMA16, TMA7, TMED9, TMEM109, TMEM11, TMEM165, TMEM33, TMEM41B, TMEM43, TMPO, TMX1, TNPO1, TOMM22, TOMM34, TOMM40, TOMM70, TOR1AIP1, TOR1AIP2, TP53, TPD52, TPD52L1, TPD52L2, TPI1, TPM3, TPM4, TPP1, TPR, TPT1, TRA2A, TRA2B, TRAFD1, TRAP1, TRIM25, TRIM28, TRIM33, TRIP13, TRIR, TRMT10C, TRMT112, TSFM, TSLIG2, TSLIG3A, TSLIG3B, TSN, TSNAX, TSPO, TTC1, TTC9C, TTLL12, TUBA1A, TUBA4A, TUBA8, TUBB, TUBB1, TUBB2B, TUBB3, TUBB4B, TUBB6, TUBG1, TUBG2, TUFM, TWF1, TWF2, TXLNA, TXLNG, TXN, TXN2, TXNDC12, TXNDC17, TXNDC5, TXNRD1, TXNRD2, TXNRD3, TYMS, U2AF1, U2AF2, U2SURP, UBA1, UBA2, UBA3, UBA5, UBA52, UBA6, UBAP2, UBAP2L, UBE2C, UBE2D2, UBE2D3, UBE2I, UBE2K, UBE2L3, UBE2M, UBE2N, UBE2S, UBE2V1, UBE2V2, UBL5, UBQLN1, UBQLN2, UBQLN4, UBR4, UBXN7, UCHL1, UCHL3, UIMC1, UMPS, UNC45A, UPF1, UPF3A, UQCRB, UQCRC1, UQCRC2, UQCRFS1, UQCRQ, USF3, USO1, USP10, USP14, USP32, USP39, USP5, USP7, USP9X, UTP14A, UTP4, VAPA, VARS1, VAT1, VBP1, VCL, VCP, VDAC1, VDAC2, VDAC3, VIM, VPS35, VPS53, VTA1, WAC, WARS1, WBP11, WDR1, WDR11, WDR18, WDR5, WDR6, WDR77, WDR82, WFS1, WIPF2, XAB2, XPO1, XPO7, XRCC5, XRCC6, XRN2, YARS1, YBX1, YBX3, YLPM1, YTHDF1, YTHDF2, YWHAB, YWHAE, YWHAG, YWHAH, YWHAQ, YWHAZ, YY1, ZC3H11A, ZC3H14, ZC3H15, ZC3H18, ZC3HAV1, ZC3HAV1L, ZMPSTE24, ZMYM6, ZNF143, ZNF207, ZNF318, ZNF497, ZNF638, ZNF687, ZNF787, ZNRD2, ZRANB2, ZW10, ZYX
